Paper: PMC7509434
Gene lists read by software from the paper's tables and supplementary files (Rummagene). Names were converted to human gene symbols, whatever the organism studied; row order is not kept.

Column: Table_2.XLSX-Sheet1-Gene
Caption: This list of variants was subsequently reduced to 21 rare homozygous and hemizygous variants (**Supplemental Tables 2**)  Click here for additional data file
Genes (17): SPATA31C2 CORO2A AGPAT5 LRBA WDR90 TELO2 KPRP PCLO ASB6 PCDHAC1 LCE1E PELI2 TCF7 NES CDK5RAP2 GCNT2 NFX1
